Paper: PMC4435024
Source: Rummagene, which extracts columns of genes from supplementary tables. Genes are given as human symbols even where the study used another organism, and not in the table's order.

Column: srep10201-s1.pdf-17-Sample
Caption: Supporting Information
Genes (22): C3, C2, TBL1XR1, BBS9, CD82, C7, C4A, POLR3F, NUCLEOLIN, C6, C9, POLR3E, C5, CNOT11, POLR3H, MIEN1, PLAC8, CDK5RAP1, C12orf57, CKLF, POLR3G, SUPT20H
